Paper: PMC10261905
Gene lists read by software from the paper's tables and supplementary files (Rummagene). Names were converted to human gene symbols, whatever the organism studied; row order is not kept.

Column: mmc1.pdf-2-Receptor
Caption: antibody display selection followed by screening for binding to identify clones to disease-associated biomolecules (**Figure S1**)  Document S1. Figures S1–S4 and Tables S1 and S2
Genes (10): TFRC CD55 ROR1 CD59 ICAM1 EGFR CD40 ERBB2 IL6ST CD44
